Paper: PMC12425823
Source: Rummagene, which extracts columns of genes from supplementary tables. Genes are given as human symbols even where the study used another organism, and not in the table's order.

Column: 41588_2025_2307_MOESM1_ESM.pdf-4-Unnamed_1
Genes (67): GCM2, HOXA1, EYA4, PCDH8, TBX18, POU2AF1, RASSF1, LTB4R, ST8SIA6, PPP1R3C, SIX6, SLC16A8, MCHR2, EIF5A2, PEX5L, SST, LAMA2, TRIM59, CLEC14A, BTG4, IQSEC1, SPAG6, CIDEB, ZNF518B, GAS2, HOXA7, KCNK13, PITX2, MAB21L2, CXCL6, AQP1, CYP26C1, DNHD1, IFITM1, GCLC, UNC45A, HOXA2, HOXA11, HOXA10, SEC31B, ZNF215, ZPBP, AMT, CA9, PCDH10, SYT9, CXCL5, PAX9, NID2, AGTR1, BANK1, TRH, ST8SIA5, HAND2, ECT2L, COL6A5, TAGLN3, NPFFR2, EBF3, SLC7A14, LXN, FLT3, TFAP2D, VSX2, GAL3ST3, HOXA4, KATNAL2

Column: 41588_2025_2307_MOESM3_ESM.xlsx-Supplementary_Table_1-Unnamed_3
Genes (47): KCTD1, VSTM2A, NPTX2, HS3ST2, AJAP1, FGF14, PHPT1, ABCA3, CBLN1, SYT10, OLIG2, TMEM132D, HECW1, ZNF382, NTM, TAFA2, SORCS1, TLX3, EDN3, RAX, NPR2, SOX17, IGF2BP1, CALN1, BNC1, PTF1A, MDGA2, EID3, NKX1-1, HOXD8, PROKR2, TMEM132C, ST8SIA5, SLC18A3, SLC6A5, CACNA1B, DYNLT5, SOX1, MTMR7, SYT14, CPXM2, TSHZ3, VSTM2B, TCERG1L, TCF15, CRMP1, GRIN2B

Column: 41588_2025_2307_MOESM3_ESM.xlsx-Supplementary_Table_4-Unnamed_3
Genes (70): MDGA2, CPXM2, SYT10, HS3ST2, FGF14, VSTM2B, TLX3, GRIN2B, TAFA2, MAJIN, KCTD1, HOXD8, CDH26, ABCA3, DMGDH, NKX1-1, CDH3, NPTX2, NPR2, OLIG2, DRD4, PAQR4, BCAT1, TCERG1L, HECW1, ZNF814, IGF2BP1, ZNF382, CBLN1, TSHZ3, BNC1, MTMR7, TCF15, OSR1, CCDC181, AKNA, ATP5MC2, VSTM2A, TMEM132D, SOX1, EID3, PHPT1, SLC6A5, RAX, HCN1, SOX17, CRMP1, PROKR2, ENKD1, SORCS1, SYT14, HOXC8, ATP6V0D1, TMEM132C, EDN3, CALN1, PROCA1, CHRD, TFAP2C, TBX4, NKX2-1, SIM2, ST8SIA5, AJAP1, DYNLT5, CACNA1B, SLC18A3, PTF1A, HOXD3, NTM

Column: 41588_2025_2307_MOESM3_ESM.xlsx-Supplementary_Table_7-Unnamed_1
Genes (216): STAG2, APC, SCAF4, ZNF750, GPS2, CDK4, RRAS2, KMT2A, MACF1, KDM6A, INPPL1, FGFR3, CDKN2C, PTCH1, EPHA2, JAK3, RAF1, POLE, CUL1, KANSL1, ARID1A, SMARCA4, PBRM1, ESR1, ACVR1B, MAP2K1, MGMT, CASP8, MTOR, PSIP1, BRCA2, ERCC2, NSD1, KMT2B, ARAF, PAX5, GTF2I, DACH1, PMS1, IDH2, JAK1, TBX3, CCND1, FOXA2, COL5A1, ZCCHC12, GNAQ, MSH3, SMAD4, CHEK2, CUL3, GNA11, RARA, TBL1XR1, RPL22, FUBP1, CDKN1B, EGR3, MLH1, RBM10, HRAS, LEMD2, EEF1A1, ZMYM2, PIK3CB, FGFR2, ERBB3, MED12, RIT1, DIAPH2, BAP1, ZFHX3, TGFBR2, PDS5B, PTPRD, NFE2L2, TAF1, ELF3, RUNX1, ATM, KMT2D, SIN3A, TP53, MAP2K4, CHD3, AKT1, AXIN2, ZMYM3, ABL1, MSH6, SMC1A, ACVR2A, BCL2, MAP3K1, VHL, PTPN11, BCOR, FBXW7, MAPK1, BRCA1, GNA13, PGR, EGFR, ERBB2, AXIN1, EIF1AX, UNCX, AJUBA, PTEN, ATXN3, CDH1, CHD4, FGFR1, TCF12, PLCG1, ZFP36L1, KLF5, ARID5B, NOTCH1, PIK3CA, EP300, RNF43, KMT2C, KIF1A, MET, TRAF3, ACVR1, DAZAP1, PTMA, MGA, SOX9, RPL5, U2AF1, RB1, SMARCA1, NF1, GNAS, BRAF, DICER1, SMAD2, CDKN1A, MAX, CIC, THRAP3, SOS1, FOXQ1, NRAS, IRF2, SOX17, PMS2, CTCF, POLQ, CHD8, PIK3R2, PPP2R1A, ATF7IP, STK11, PLXNB2, RXRA, CDK12, NIPBL, CTNNB1, USP9X, SPTAN1, SF1, WT1, AMER1, SETBP1, GATA3, ZFP36L2, KDM5C, DDX3X, CACNA1A, BRD7, ATR, MYCN, CBFB, TCF7L2, TGIF1, DNMT3A, KEAP1, GRIN2D, NF2, KRAS, RNF111, IDH1, MSH2, RASA1, PPP6C, MYC, PIK3R1, NCOR1, ZC3H12A, CREBBP, FAT1, FOXA1, PCBP1, JAK2, CTNND1, RHOB, ARID2, IRF6, KIT, RHOA, MECOM, SETD2, RHEB, AR, ZBTB20, TSC1, ASXL2, SPOP, ALK, ASXL1, TXNIP, RAC1
